Paper: PMC9002268
Gene lists read by software from the paper's tables and supplementary files (Rummagene). Names were converted to human gene symbols, whatever the organism studied; row order is not kept.

Column: fnint-16-798995.nxml--Cytokines
Caption: In the obese brain, multiple pathways and molecules are affected (**Table 2**)  Main cytokines in the CNS during obesity and their effects in neuroinflammationIL1βIL2IL4IL6IL10IL17TGFβTNFα
Genes (5): IL10, IL4, IL17A, IL6, IL2
